Paper: PMC5016834
Source: Rummagene, which extracts columns of genes from supplementary tables. Genes are given as human symbols even where the study used another organism, and not in the table's order.

Column: v1.xml-Table_2-Unnamed_0; v1.xml-Table_3-Unnamed_0
Genes (5): BRAF, KRAS, NRAS, PIK3CA, PTEN
